Paper: PMC7982650 (part 20 of 45)
Source: Rummagene, which extracts columns of genes from supplementary tables. Genes are given as human symbols even where the study used another organism, and not in the table's order.

Column: Data_Sheet_2.xlsx-Table_S6-Unnamed_6
Caption: (Ishigaki et al., 2020). The details of the two GWAS data are provided in **Supplementary Table 1**  Click here for additional data file
Genes (2058): AAGAB, ABCA1, ABHD12, ABHD17B, ABHD6, ABI3, ABL2, ABR, ABRACL, ABRAXAS2, ACER3, ACOD1, ACP2, ACP3, ACP5, ACRBP, ACSL1, ACSL5, ACTB, ACTG1, ACTR1A, ACTR2, ACTR3, ADA2, ADAD2, ADAM17, ADAM28, ADAM8, ADAMDEC1, ADAP1, ADAP2, ADCK2, ADCY7, ADGRE1, ADGRE2, ADGRE3, ADGRE5, ADGRF3, ADIPOR1, ADM, ADORA2B, ADPGK, ADPRH, AGO3, AGPS, AGTPBP1, AGTRAP, AIF1, AIFM3, AIP, AKR1B1, ALAS1, ALDH3B1, ALDOA, ALG2, ALOX15B, ALOX5, ALOX5AP, AMPD3, AMZ1, ANKHD1, ANKIB1, ANKRD22, ANKRD33B, ANKRD37, ANKRD44, ANP32A, ANXA1, ANXA5, AOAH, AP1G1, AP2S1, AP3B1, AP5M1, APAF1, APBB1IP, APH1B, APOBEC3A, APOBEC3C, APOBR, APOL2, AQR, ARAP2, ARCN1, AREG, ARFGAP3, ARFIP1, ARHGAP15, ARHGAP18, ARHGAP22, ARHGAP26, ARHGAP27, ARHGAP30, ARHGAP45, ARHGAP9, ARHGDIB, ARHGEF10L, ARHGEF2, ARID3A, ARID4A, ARID5A, ARL11, ARL14EP, ARL4A, ARL4C, ARL5B, ARL6IP5, ARL8B, ARMC8, ARMH1, ARPC1B, ARPC2, ARPC3, ARPC4, ARPC5, ARRB2, ARRDC5, ASAH1, ASCL2, ASPM, ASXL2, ATF1, ATF3, ATG16L2, ATG3, ATG5, ATG7, ATP11B, ATP13A3, ATP1B3, ATP2B1, ATP5F1E, ATP5MC2, ATP5PB, ATP6V0A1, ATP6V0D1, ATP6V1B2, ATP6V1D, ATP6V1E1, ATP6V1F, ATP6V1G1, ATP8B4, ATPAF2, ATXN1, AVPI1, AXL, AZI2, B2M, B3GNT5, B4GALT1, B4GALT5, BACH1, BAG1, BAG3, BASP1, BATF3, BAZ1A, BBIP1, BCAS2, BCAT1, BCKDHA, BCKDK, BCL10, BCL11A, BCL2, BCL2A1, BCL2L13, BCL2L2, BCL3, BEST1, BFAR, BHLHE40, BHLHE41, BID, BIN2, BIRC2, BIRC3, BLM, BLNK, BLOC1S1, BLTP2, BLVRA, BLVRB, BNIP3L, BNIPL, BOLA2B, BORCS8, BRI3, BRI3BP, BROX, BST1, BTBD19, BTF3, BTG1, BTG3, BTN2A1, BZW2, C11orf21, C14orf119, C17orf107, C18orf21, C19orf38, C1QA, C1QB, C1QC, C1orf162, C1orf174, C1orf52, C1orf54, C3AR1, C5AR1, C5AR2, C5orf22, C9orf72, CA2, CACNA1G, CACNA2D3, CACNA2D4, CACYBP, CALCOCO2, CALHM6, CALM2, CAP1, CAPG, CAPN15, CAPRIN1, CAPZA1, CAPZB, CARD16, CARD19, CARD9, CARM1, CARS2, CASP1, CASP4, CASP5, CASP7, CATIP, CATSPER1, CBX4, CCAR1, CCDC12, CCDC43, CCDC57, CCDC59, CCDC71, CCDC82, CCDC88A, CCDC90B, CCL17, CCL2, CCL20, CCL3, CCL3L1, CCL3L3, CCL4, CCL4L2, CCL7, CCNA1, CCNH, CCNI, CCNL1, CCR1, CCR2, CCR5, CCR7, CCRL2, CCZ1, CD101, CD14, CD163, CD180, CD1A, CD1B, CD1C, CD1D, CD1E, CD22, CD244, CD300A, CD300C, CD300E, CD300LB, CD300LF, CD302, CD33, CD37, CD4, CD44, CD48, CD52, CD53, CD55, CD58, CD63, CD68, CD72, CD74, CD80, CD83, CD84, CD86, CD9, CD93, CDC16, CDC26, CDC37, CDC42, CDC42EP2, CDC42EP3, CDC42SE1, CDCP1, CDK11A, CDK11B, CDK6, CDKN1A, CDYL, CEACAM3, CEACAM4, CEBPB, CEBPE, CEBPZOS, CELA1, CELF2, CENATAC, CEP164, CEP170, CEP350, CEP63, CFD, CFL1, CFLAR, CGAS, CGGBP1, CH25H, CHADL, CHCHD5, CHCHD6, CHD1, CHLSN, CHMP1B, CHMP2B, CHMP3, CHMP4B, CHMP5, CHORDC1, CHRNA6, CHRNE, CHST11, CHURC1, CIAO2A, CIITA, CIMAP1B, CINP, CIRSR, CKLF, CKS2, CLEC10A, CLEC12A, CLEC2B, CLEC4A, CLEC4C, CLEC4D, CLEC4E, CLEC4F, CLEC5A, CLEC6A, CLEC7A, CLIC1, CLIP4, CLK1, CLK3, CLN8, CLNS1A, CMIP, CMTM2, CMTM3, CMTM4, CMTM6, CMTM7, CNFN, CNIH4, CNN2, CNOT1, CNOT10, CNOT2, CNOT7, CNOT8, CNOT9, CNPY3, CNTRL, COA8, COLGALT1, COMMD6, COP1, COPS2, CORO1A, CORO1C, COTL1, COXFA4L3, CPEB4, CPM, CPVL, CR1, CRADD, CREB5, CREBL2, CREM, CRTAM, CS, CSF1R, CSF2RB, CSF3R, CSGALNACT2, CSK, CSNK2A2, CSRNP1, CST3, CST6, CSTA, CSTB, CTNNB1, CTNNBIP1, CTNNBL1, CTSB, CTSC, CTSD, CTSH, CTSL, CTSS, CTSV, CTSZ, CUX2, CWC22, CX3CR1, CXCL10, CXCL11, CXCL16, CXCL2, CXCL3, CXCL8, CXCL9, CXCR4, CYB5R4, CYBA, CYLD, CYP20A1, CYP2B6, CYP2S1, CYRIA, CYRIB, CYSLTR2, CYTH4, CYTIP, DAPK1, DAPL1, DAPP1, DARS1, DAZAP2, DBP, DCAF1, DCAF12, DCK, DCLRE1B, DCPH1, DCSTAMP, DCTN4, DCTN5, DCUN1D1, DDAH2, DDIT3, DDX10, DDX18, DDX21, DDX27, DDX5, DDX60L, DEDD, DEDD2, DENND10, DENND1C, DENND3, DENND5A, DENND6B, DHRS9, DHX15, DHX36, DHX58, DIABLO, DIS3, DISC1, DLEU7, DLX2, DMXL2, DNAAF1, DNAH17, DNAJA1, DNAJA4, DNAJB1, DNAJB2, DNAJB4, DNAJB6, DNAJC11, DNAJC13, DNAJC15, DNAJC5B, DNASE2, DNTTIP2, DOCK10, DOCK2, DOCK5, DOCK8, DOK2, DOK3, DPEP2, DPH3, DPYSL2, DRAM1, DRAM2, DSE, DTX3L, DUSP1, DUSP18, DUSP2, DUSP28, DUSP3, DUSP5, DVL2, DYM, DYNC1H1, DYNC1LI1, DYNLT1, DYRK4, EAF1, EAF2, EBI3, EDRF1, EEF1A1, EEF1G, EEIG2, EFHD2, EGR3, EGR4, EHD1, EHD4, EID2, EIF1, EIF2A, EIF2AK2, EIF2AK3, EIF2AK4, EIF3A, EIF3M, EIF4A1, EIF4A3, EIF4E2, EIF4EBP3, ELAVL1, ELAVL4, ELF1, ELOF1, EMB, EMILIN2, EMP3, ENC1, ENGASE, ENTPD1, ENTPD6, EPB41L3, EPSTI1, ERBIN, EREG, ERGIC1, ERO1A, ERO1B, ERV3-1, ESYT2, ETF1, ETHE1, ETS2, ETV3, ETV3L, ETV6, EVI2A, EVI2B, EVI5, EXOC1, EZR, F13A1, FAABTP, FAAP100, FABP5, FAM110A, FAM117B, FAM120A, FAM120AOS, FAM204A, FAM47E, FAM53C, FAR1, FAU, FBL, FBRSL1, FBXL5, FBXO42, FBXO48, FBXO6, FCAR, FCER1A, FCER1G, FCER2, FCF1, FCGR1A, FCGR2A, FCGR2B, FCGR3A, FCGR3B, FCGRT, FCHO1, FCHSD2, FCN1, FEM1B, FERMT3, FES, FFAR2, FFAR3, FGD2, FGD4, FGL2, FGR, FHIP1B, FIBP, FKBP1A, FKBP4, FKBP5, FLI1, FLT3, FMN1, FMNL1, FMNL2, FNBP1, FNBP4, FNDC3A, FNIP2, FOLR2, FOLR3, FOSB, FOSL1, FOSL2, FOXK2, FOXN2, FPGT, FPR1, FPR2, FPR3, FRAT2, FTH1, FUT7, FXR2, FXYD5, FYB1, FYTTD1, FZD1, FZD2, G0S2, GAA, GAB2, GABARAP, GADD45B, GAK, GALNT1, GALNT3, GALNT6, GAPT, GARIN2, GAS2L3, GAS7, GATAD2A, GATAD2B, GATB, GBE1, GBGT1, GBP1, GBP2, GBP5, GCA, GCH1, GDE1, GET3, GFER, GFRA2, GGT7, GHRL, GIGYF1, GIMAP2, GIMAP4, GK5, GLIPR1, GLIPR2, GLRX, GLUL, GMFB, GMFG, GMIP, GMPR, GNA13, GNA15, GNAI2, GNAQ, GNB1, GNB4, GNG2, GNG5, GNG7, GNGT2, GNL2, GNPTG, GNS, GOLGA7, GOLT1B, GPA33, GPBAR1, GPBP1, GPCPD1, GPI, GPN1, GPNMB, GPR132, GPR141, GPR157, GPR183, GPR35, GPR42, GPR65, GPR84, GPRIN3, GPSM3, GPX1, GRB2, GRK2, GRK3, GRN, GSAP, GSDME, GSTP1, GTF3C2, GTF3C3, GTF3C4, GZF1, H2AC19, H2AC25, H2AC8, H2AZ2, H2BC21, H3-3A, H3-3B, H3-5, HACD4, HAMP, HAPLN3, HAPSTR1, HAS1, HAUS6, HAVCR2, HBEGF, HBP1, HCAR2, HCAR3, HCK, HCLS1, HCST, HDAC9, HECA, HECTD3, HERC4, HERPUD1, HERPUD2, HES4, HEXA, HEXD, HGSNAT, HIF1A, HIGD2A, HIKESHI, HILPDA, HIRA, HK2, HK3, HLA-B, HLA-DMA, HLA-DMB, HLA-DOA, HLA-DPA1, HLA-DPB1, HLA-DQA1, HLA-DQA2, HLA-DQB1, HLA-DQB2, HLA-DRA, HLA-DRB1, HLA-DRB5, HLA-E, HMG20A, HMGB2, HMGN2, HMOX1, HNMT, HNRNPA1, HNRNPDL, HNRNPL, HNRNPU, HNRNPUL2, HOOK3, HOXA1, HPSE, HRH2, HS3ST1, HSBP1, HSP90AA1, HSPA13, HSPA1A, HSPA1B, HSPA1L, HSPA6, HSPA8, HSPB1, HSPD1, HSPE1, HSPH1, HTR7, HVCN1, HYPK, IAH1, ICAM1, ICAM4, ICE2, ICOSLG, ID2, IDO1, IER3, IER5, IFI16, IFI27L2, IFI30, IFI35, IFI44, IFI44L, IFIT1, IFITM10, IFNAR1, IFNB1, IFNGR1, IFNGR2, IGFLR1, IGSF6, IKZF1, IL10, IL10RA, IL10RB, IL15, IL16, IL18, IL18BP, IL1A, IL1B, IL1R1, IL1R2, IL1RN, IL20, IL23A, IL24, IL27RA, IL4I1, IL6, ILF3, ING1, ING2, INHBA, INPP5D, IPMK, IQGAP1, IRAK2, IRAK3, IREB2, IRF1, IRF2BP2, IRF4, IRF7, IRF8, IRS2, ISG15, ISG20, ITCH, ITGA4, ITGAL, ITGAM, ITGAX, ITGB2, ITGB8, ITM2B, ITPKC, ITPRID2, IVNS1ABP, IWS1, JAK2, JAML, JARID2, JDP2, JMJD1C, JOSD1, JOSD2, JPT1, JUNB, JUND, KANSL1L, KAT5, KBTBD8, KCNAB2, KCNE1, KCNE3, KCNJ2, KCNMA1, KCNMB1, KCNMB3, KCNN4, KCNQ1, KCTD12, KCTD20, KDM5A, KDM6B, KHSRP, KIAA0513, KLF2, KLF4, KLF6, KLF7, KLHDC7B, KLHL18, KLHL24, KLHL6, KMO, KMT2C, KPNA2, KPNA3, KYAT3, KYNU, LACC1, LACTB, LAIR1, LAMB3, LAMTOR4, LAP3, LAPTM5, LARP7, LAT2, LCP1, LCP2, LEP, LFNG, LGALS1, LGALS12, LGALS2, LGALS3, LGALS8, LGALS9, LHFPL2, LILRA1, LILRA2, LILRA5, LILRA6, LILRB1, LILRB2, LILRB3, LILRB4, LIMD2, LIMS1, LIN7C, LIPA, LIPN, LITAF, LIX1, LLPH, LMOD3, LOXL3, LPAR6, LPCAT1, LPCAT2, LPL, LPXN, LRP1, LRRC23, LRRC25, LRRC8D, LRRFIP1, LRRK2, LSM14B, LSP1, LST1, LTA4H, LTC4S, LTN1, LY6E, LY6G6C, LY86, LY96, LYL1, LYN, LYPD2, LYPD3, LYSMD3, LYVE1, LYZ, M6PR, MACROH2A1, MAFB, MAFF, MALT1, MAML2, MANBA, MAP1LC3B, MAP2K1, MAP2K3, MAP3K13, MAP3K2, MAP3K8, MAP4K4, MAPK6, MAPKAPK3, MAPRE1, MARCKS, MARCO, MARK3, MARK4, MARVELD1, MAT2A, MB21D2, MBD2, MBNL1, MBOAT7, MCEMP1, MCL1, MCM2, MCOLN1, MCTP1, MCUB, MDFIC, MED13, MED23, MED7, MEF2C, MEFV, METRNL, METTL27, METTL9, MEX3C, MFSD1, MFSD2A, MGAT1, MGAT2, MICAL1, MICU2, MIDN, MIF4GD, MIIP, MILR1, MIS18BP1, MITD1, MITF, MKLN1, MLH1, MLKL, MMP10, MMP19, MMP9, MNDA, MOAP1, MOB1A, MOB3A, MORC2, MPDU1, MPEG1, MPHOSPH6, MPO, MRC1, MRPL18, MRPL3, MRPL30, MRPL44, MRPS6, MS4A14, MS4A4A, MS4A6A, MS4A7, MSR1, MSRA, MT2A, MTAP, MTERF4, MTHFD1L, MTHFD2, MTHFR, MTMR11, MTMR14, MTPN, MTRF1L, MX2, MXD1, MXI1, MYADM, MYD88, MYG1, MYL6, MYO15B, MYO1F, MYO1G, MYO9B, MZF1, NAA50, NAAA, NABP1, NAF1, NAGA, NAGK, NAIP, NAMPT, NAP1L1, NAPA, NBEAL1, NBN, NBPF14, NCF1, NCF2, NCF4, NCKAP1L, NCOA1, NCOA3, NCOA6, NCOR1, NCR3LG1, NDEL1, NDUFA7, NEMF, NETO2, NFAM1, NFATC1, NFE2, NFE2L2, NFE2L3, NFIL3, NFKB1, NFKB2, NFKBIA, NFKBID, NFKBIE, NFKBIZ, NFYC, NHLH1, NICOL1, NIFK, NINJ1, NIPBL, NKAPD1, NKD1, NKIRAS2, NLK, NLRC4, NLRP3, NME8, NOCT, NOD2, NOL4L, NOL8, NOP10, NOP53, NOPCHAP1, NOTCH2, NPC2, NPL, NR4A1, NR4A2, NR4A3, NRBF2, NRG1, NRIP3, NRP2, NRROS, NSD1, NSD2, NSMAF, NT5C3A, NT5DC4, NUDT21, NUMB, NUP210, NUP214, NUP58, NUS1, OAS2, OAZ1, OBI1, OGDH, OGFRL1, OLFML2B, OLIG1, OLIG2, OLR1, OSCAR, OSM, OSTF1, OSTM1, OTOA, OTUB1, OTUD1, OTULIN, OTULINL, P2RX7, P2RY1, P2RY13, P2RY14, P2RY2, P4HA1, PABPC1, PABPC4, PABPN1, PADI2, PAF1, PAFAH2, PAG1, PAK1, PANX1, PARN, PARVG, PAXIP1, PCBP1, PCBP2, PCGF3, PCGF5, PCIF1, PCYT1A, PDCD10, PDE4A, PDE4B, PDE4DIP, PDPR, PDSS1, PDXK, PEAK3, PEDS1, PELI1, PELI2, PER1, PEX1, PFDN5, PFKFB3, PFN1, PGD, PGGT1B, PGLS, PHACTR1, PHACTR4, PHKB, PHKG2, PHLDA1, PHLDA2, PHTF1, PI4K2B, PI4KA, PIAS2, PIAS3, PICALM, PIK3AP1, PIK3CD, PIK3CG, PIK3R2, PIK3R5, PILRA, PIM3, PIP4P1, PKM, PLA2G7, PLAC8, PLAU, PLAUR, PLB1, PLBD1, PLCB2, PLD4, PLEK, PLEKHA2, PLEKHB2, PLEKHO1, PLEKHO2, PLIN2, PLK3, PLPPR2, PLSCR1, PLXDC2, PLXNC1, PMAIP1, PNO1, PNP, PNPLA8, PNPT1, PNRC1, PNRC2, POLB, POLDIP3, POLG2, POLR1F, POM121, POMP, POU2F2, PPFIA1, PPHLN1, PPID, PPIF, PPIG, PPIL4, PPIP5K2, PPM1M, PPM1N, PPP1CB, PPP1R10, PPP1R15A, PPP1R15B, PPP1R17, PPP1R18, PPP1R21, PPP1R3B, PPP4R3A, PPP6C, PPT1, PRAM1, PRDM1, PRDM8, PRELID3B, PREX1, PRIM2, PRKAG2, PRKAR2B, PRKCB, PRKCD, PRMT9, PRNP, PROK2, PRPF38A, PRPF40A, PRPF8, PRPSAP2, PRR13, PRR14L, PRR7, PRRC2C, PSAP, PSD4, PSMB10, PSMB9, PSME2, PSME3IP1, PSME4, PSTK, PSTPIP1, PSTPIP2, PTAFR, PTGER2, PTGER4, PTGIR, PTGS1, PTGS2, PTK2B, PTMA, PTPN1, PTPN18, PTPN2, PTPN6, PTPN7, PTPRC, PTPRE, PTPRO, PTX3, PYCARD, PYGL, PYM1, QKI, QPCT, QSOX1, QTGAL, RAB20, RAB22A, RAB31, RAB34, RAB35, RAB39A, RAB5A, RAB7A, RAB8B, RABGEF1, RABGGTA, RAC1, RAC2, RACK1, RAD9A, RALA, RALGDS, RALY, RAP1A, RAP1B, RAP2B, RASGEF1B, RASGEF1C, RASGRF1, RASGRP2, RASGRP4, RASSF2, RASSF3, RASSF4, RASSF5, RB1, RBM17, RBM25, RBM34, RBM45, RBM47, RBM7, RBPJ, RC3H1, RCBTB2, RCE1, RCSD1, REEP4, REL, RELB, RELT, RETN, RGCC, RGL1, RGS1, RGS10, RGS18, RGS19, RGS2, RHBDF2, RHNO1, RHOA, RHOG, RHOQ, RHOT1, RILPL2, RIN3, RIPK2, RIPOR2, RNASE2, RNASE3, RNASE6, RNASEH2C, RNASET2, RNF122, RNF13, RNF130, RNF135, RNF144B, RNF145, RNF149, RNF166, RNF175, RNF181, RNF19B, RNF217, RNF4, RNFT1, RNH1, RNPEP, RNPEPL1, ROGDI, RPAIN, RPAP3, RPF1, RPH3A, RPL11, RPL12, RPL13, RPL13A, RPL14, RPL15, RPL17, RPL18, RPL18A, RPL21, RPL22, RPL23, RPL24, RPL26, RPL27, RPL27A, RPL28, RPL29, RPL31, RPL32, RPL34, RPL35, RPL35A, RPL36, RPL36AL, RPL38, RPL39L, RPL41, RPL9, RPLP1, RPLP2, RPS10, RPS11, RPS12, RPS13, RPS14, RPS15, RPS15A, RPS16, RPS17, RPS19, RPS2, RPS21, RPS23, RPS24, RPS25, RPS27, RPS27A, RPS28, RPS29, RPS3, RPS3A, RPS6, RPS6KA1, RPS6KB2, RPS8, RPS9, RRAD, RRAGD, RRP1, RSAD2, RTCA, RTF2, RTN1, RUBCNL, RUFY1, RUMY1, RUNX1, RUNX3, RWDD4, RYBP, S100A10, S100A11, S100A12, S100A4, S100A6, S100A8, S100A9, S100B, S100PBP, S100Z, SAFB, SAFB2, SAMD1, SAMD9L, SAMHD1, SAMSN1, SAP30, SAP30BP, SAR1A, SARAF, SARNP, SATB1, SCAF4, SCAMP1, SCIMP, SCLT1, SCNM1, SCO2, SCYL2, SDC4, SDCBP, SDSL, SEC23B, SEC23IP, SEC24D, SECTM1, SEH1L, SELENOK, SELL, SELPLG, SEMA4A, SEMA4D, SEMA7A, SENP6, SERF2, SERP1, SERPINB1, SERPINB2, SERPINB8, SERPINB9, SERPINH1, SERTAD3, SESN2, SESTD1, SEZ6L, SF3A2, SFMBT2, SFR1, SFT2D1, SFT2D3, SFXN3, SGK1, SGMS1, SGPL1, SGTA, SGTB, SH2B2, SH2B3, SH3BGRL3, SH3BP1, SH3BP5, SH3PXD2B, SH3TC1, SHF, SHTN1, SIAH2, SIDT1, SIGLEC1, SIGLEC10, SIGLEC12, SIGLEC14, SIGLEC5, SIGLEC7, SIGLEC9, SIPA1L1, SIRPA, SIRPB1, SIRPB2, SIRPD, SIRT6, SKAP2, SKIL, SLA, SLAMF7, SLAMF8, SLAMF9, SLBP, SLC11A1, SLC12A6, SLC12A7, SLC15A3, SLC16A10, SLC16A3, SLC16A6, SLC17A5, SLC1A3, SLC20A1, SLC22A16, SLC24A4, SLC25A16, SLC25A19, SLC25A37, SLC26A11, SLC2A3, SLC2A6, SLC30A1, SLC30A4-AS1, SLC31A2, SLC35E1, SLC35E4, SLC36A4, SLC37A2, SLC38A7, SLC3A2, SLC43A2, SLC44A1, SLC46A2, SLC4A8, SLC5A3, SLC61A1, SLC66A3, SLC6A6, SLC6A7, SLC7A5, SLC7A7, SLC8A1, SLC8B1, SLC9A9, SLCO4A1, SLFN11, SMAP2, SMDT1, SMG1, SMIM3, SMIM30, SMIM8, SMNDC1, SMPDL3A, SNAI1, SNAI3, SNAP23, SNAPC1, SNCA, SNN, SNX10, SNX2, SNX20, SNX29, SNX8, SOAT1, SOCS3, SOCS6, SOD2, SORL1, SP1, SP110, SP2, SPAG7, SPART, SPATA13, SPECC1, SPEN, SPG11, SPHK1, SPHK2, SPI1, SPIB, SPINT2, SPN, SPNS1, SPP1, SPPL3, SPRED2, SPTLC2, SPTY2D1, SQOR, SRA1, SRGAP1, SRGAP2, SRGAP2B, SRGAP2C, SRGN, SRI, SRSF6, SRSF7, SS18L2, SSB, SSBP2, SSBP4, SSH2, SSH3, ST18, ST3GAL1, ST3GAL5, ST3GAL6, ST8SIA4, STAB1, STAC3, STAM2, STARD3NL, STARD4, STAT1, STAT2, STAT5A, STK10, STK11, STK17B, STK38L, STMP1, STX10, STX11, STX4, STX7, STXBP2, SUCO, SUGT1, SUPT4H1, SUSD6, SWSAP1, SYK, SZRD1, TACC1, TAF10, TAF5L, TAGAP, TAMALIN, TANK, TAOK3, TAX1BP1, TBC1D7, TBXAS1, TCF20, TCF7L2, TCFL5, TCHH, TCIRG1, TDG, TENT2, TES, TET2, TET3, TFCP2L1, TFEC, TFPT, TGFB1, TGFBI, TGIF1, THAP2, THBD, THBS1, THEMIS2, THOC6, THOC7, TIAL1, TIAM1, TICAM1, TIGAR, TIMM10B, TIMM23, TIMP2, TIPE2, TLE3, TLE4, TLK2, TLR1, TLR2, TLR4, TLR5, TM2D2, TM6SF1, TMBIM4, TMCC3, TMCO4, TMED5, TMEM106A, TMEM121B, TMEM138, TMEM154, TMEM158, TMEM165, TMEM167A, TMEM167B, TMEM217, TMEM236, TMEM256, TMEM273, TMEM39A, TMEM51, TMEM52B, TMEM60, TMEM69, TMEM71, TMF1, TMIGD3, TMSB10, TNF, TNFAIP2, TNFAIP3, TNFAIP6, TNFAIP8, TNFRSF14, TNFRSF1B, TNFRSF8, TNFSF13B, TNFSF14, TNFSF15, TNIP1, TNIP3, TNNI2, TNNT1, TOB2, TOMM34, TOR1AIP1, TOR1B, TOR4A, TPI1, TPK1, TPM3, TPM4, TPP1, TPRKB, TPT1, TRA2B, TRAF1, TRAF3, TRAF3IP3, TRAF7, TRAM2, TREM1, TREM2, TREML1, TRH, TRIM22, TRIM26, TRIM33, TRIM44, TRIM58, TRMT1, TRMT1L, TRMT6, TRNAU1AP, TRPM2, TRPM7, TRPS1, TSC1, TSC22D4, TSEN34, TSLIG2, TSPAN32, TSPO, TTC5, TTC9, TTLL4, TTYH2, TTYH3, TUBA1B, TUBB4B, TUBGCP2, TXLNB, TXNL4B, TYMP, TYROBP, U2AF1, U2AF1L4, UBA3, UBA52, UBAP2, UBASH3B, UBC, UBE2D1, UBE2D3, UBE2L3, UBE2L6, UBE2M, UBE2O, UBE2Q2, UBE2R2, UBE2S, UBE3A, UBXN11, UBXN2B, UBXN7, UCP2, UFL1, UGCG, ULK2, UNC93B1, UPP1, UQCR11, UQCRC2, UQCRHL, USB1, USP10, USP15, USP28, USP36, USP6NL, UTF1, UTP18, UTP6, UTS2, VAMP4, VAMP5, VAMP8, VASP, VAV1, VCAN, VCPIP1, VDAC2, VDR, VEGFA, VENTX, VILL, VIM, VMO1, VMP1, VPS11, VPS35, VPS4B, VSIR, VSTM1, WARS1, WDFY4, WDR11, WDR41, WDR5, WDR74, WDR75, WDR77, WDR83, WHAMM, WIPF1, WNK1, WRAP53, WSB1, WTAP, XKR8, XPO1, XRCC1, YAF2, YBX1, YBX3, YIPF4, YKT6, YOD1, YTHDC2, ZBTB1, ZBTB10, ZBTB11, ZBTB17, ZBTB35, ZBTB43, ZC3H12A, ZC3H12C, ZC3H4, ZC3HAV1, ZCCHC10, ZDHHC20, ZDHHC6, ZEB2, ZFAND2A, ZFAND5, ZFP36, ZFP36L1, ZFP62, ZFP91, ZFR, ZG16B, ZGLP1, ZMIZ1, ZMYM4, ZMYM5, ZNF124, ZNF200, ZNF207, ZNF263, ZNF267, ZNF274, ZNF281, ZNF331, ZNF337, ZNF385A, ZNF395, ZNF408, ZNF511, ZNF512, ZNF512B, ZNF518A, ZNF622, ZNF644, ZNF655, ZNF672, ZNF703, ZNG1A, ZNRF3, ZPR1, ZRANB1, ZSWIM6, ZYX
